Paper: PMC12612194
Gene lists read by software from the paper's tables and supplementary files (Rummagene). Names were converted to human gene symbols, whatever the organism studied; row order is not kept.

Column: 41467_2025_65049_MOESM5_ESM.xlsx-SD1_-_Patient_cohort-Unnamed_10; 41467_2025_65049_MOESM5_ESM.xlsx-SD2_-_Driver_mutation_matrix-Unnamed_7
Genes (8): BCL11B KMT2A MED12 MLLT10 NUP98 TAL1 TLX1 TLX3

Column: 41467_2025_65049_MOESM5_ESM.xlsx-SD5_-_Scanpy_compare_D28-Supplementary_Data_5_Scanpy_comparison_of_all_day_28_refractory_blasts_against_all_day_0_responsive_blasts
Genes (368): ABHD3 ABRACL ABTB3 ACTB ACTN4 ACTR2 ADA ADGRG1 AFF1 AFF3 AKIRIN1 AKT3 ALOX5AP ANKRD36B ANKRD36C ANXA6 AOAH AREG ARHGAP26 ARID4A ARID4B ARK2N ARL4C ARPC2 ARPP21 ATAD2 ATF3 ATP6V0C AUTS2 B2M BCL11B BCL6 BEX3 BMAL1 BMI1 BTG3 BZW1 C12orf57 C9orf78 CALR CAMK4 CASP8 CCDC138 CCND3 CCNH CCNY CCPG1 CD164 CD1E CD28 CD3D CD44 CD47 CD55 CD63 CD99 CDC27 CDK17 CDK5RAP3 CDK6 CDKN1B CEBPG CEBPZ CELF2 CEP85L CHI3L2 CHKA CHST11 CITED2 CKS2 CMTM6 CNN2 CORO1A CORO7 COTL1 CPQ CRIM1 CROCC CSNK1D CST7 CTR9 CTSA CTSW CXCR4 CYB5R4 CYBA CYFIP2 DDIT3 DDIT4 DENND5A DHX9 DIAPH1 DNAJC1 DNTT DPYD DUSP1 EIF1 EIF4G2 ENO1 EPHB6 ERG FAM107B FAM53C FAT1 FDFT1 FGFR1 FHIT FOS FOSB FOSL2 FRMD4B FRY FTH1 FTL FXYD2 GADD45B GALNT1 GALNT2 GAS2 GCSAML GLUL GM2A GNPTAB GTF3C5 GXYLT2 GYPC H1-0 H1-10 H1-3 H2AC13 H2AC6 H3-3A H3-3B HBB HCST HDAC4 HDAC9 HECTD1 HERPUD1 HES4 HHEX HIVEP2 HIVEP3 HLA-A HLA-B HLA-C HLA-E HMGB1 HMGCS1 HPGD HPGDS HSH2D HSPA5 HSPB1 IDS IFITM2 IGF2R IGFBP7 IKZF1 INPP5D IQGAP2 IRAG2 ITGA6 ITGAE ITGB1 ITM2B JAK1 JMJD1C JUN JUNB KAZN KHDRBS3 KLF6 KLRB1 KRAS KRT1 KRT2 LAPTM4A LAPTM5 LDLR LDLRAD4 LEF1 LIMD2 LMBR1 LMO4 LPAR6 LRRC28 LSP1 LTB LUC7L3 LZTFL1 MAD2L2 MAL MAP3K8 MBNL1 MBP MCUB MDFIC MED12L MEF2C MIDN MIF MME MOB1A MOB1B MSMO1 MT-ATP6 MT-ATP8 MT-CO1 MT-CO2 MT-CO3 MT-CYB MT-ND1 MT-ND2 MT-ND3 MT-ND4 MT-ND4L MT-ND5 MYO1F MYO7B MZB1 NAP1L1 NARS2 NBAS NCOA1 NDFIP1 NDST3 NFIL3 NR4A3 NREP NSD2 NT5C2 OSBPL8 P2RY8 PABPC1 PALM2AKAP2 PARD3 PDE4B PDE4D PDLIM1 PDZD8 PELI1 PEX5L PHTF1 PIK3R1 PITPNM2 PKM PLEK PLEKHA2 PLEKHA5 PMAIP1 PNN PNRC1 PPA1 PPIA PPP1R16B PPP3CA PREX1 PRKCA PRSS57 PSAP PSIP1 PSMA6 PTP4A2 PTPRD RAB11FIP1 RAB8B RB1 RBM3 RBM38 RCBTB2 RGS1 RGS10 RGS18 RHOA RHOB RNF125 RNF130 RORA RORB RPL17 RPL6 RRAS2 RTN4 RUFY3 S100A10 S100A11 S100A4 SCAI SCN2A SEMA4D SEPTIN6 SEPTIN7 SERINC5 SFPQ SH3BP5 SIAH2 SIPA1L1 SKIL SLC24A3 SLC25A25 SLC2A3 SLC38A1 SLC39A3 SLC40A1 SLC7A5 SNTB1 SOX4 SPINK2 SPRED2 SPRY1 SPTAN1 SPTBN1 SREBF2 SRGN SRPK2 SSBP2 SSH2 ST3GAL1 STAM STAT3 STK4 STT3B STX12 STXBP5 SYAP1 SYNE2 TASP1 TAX1BP1 TBC1D5 TBCD TCF12 TCF7 TESC TEX14 TFDP2 TGFB1 TKT TMEM123 TMEM131L TNF TPM3 TPM4 TRIB2 TSC22D3 TSHR TYROBP U2AF1 UBASH3B UBE2H UBXN4 UGP2 VAV3 VSIR WDR45B XG XYLT1 YPEL3 YPEL5 YWHAZ ZBTB1 ZBTB16 ZEB2 ZFP36L2 ZMIZ1 ZNF107 ZNF280D ZNF385D

Column: 41467_2025_65049_MOESM5_ESM.xlsx-SD6_-_DEGs_Module-Supplementary_Data_6_Differential_gene_expression_to_derive_gene_module
Genes (1384): AAMDC AARD ABCF3 ABHD15 ABI2 ABL1 ABT1 ABTB3 ACAT1 ACBD3 ACOT7 ACSS2 ACTN4 ACTR5 ADA ADAM19 ADAM33 ADAM8 ADAMTS17 ADAMTS19 ADAP1 ADCY7 ADGRB2 ADGRE1 ADGRF3 ADGRG3 ADORA2B ADRB2 AFAP1 AGBL1 AGPAT4 AHSP AIDA AJAP1 AK3 AKAP13 AKAP17A AKAP8 AKIRIN1 ALDH2 ALDH7A1 ALKBH8 ALOX5AP AMN1 AMPD2 ANK1 ANK3 ANKFN1 ANKLE2 ANKRD27 ANKRD9 ANO6 ANXA4 AP3D1 AP5Z1 APBB1IP APH1B APMAP APOA1 APOBR APOC1 APOLD1 APTX ARAF ARAP1 AREG ARHGAP11B ARHGAP20 ARHGAP31 ARHGEF10L ARL11 ARL5C ARL8A ARMCX2 ARPP21 ARRDC2 ARSG ARVCF ASB13 ASB6 ASNS ATAD2 ATAD5 ATF5 ATG10 ATG16L1 ATG2A ATG4D ATG9A ATMIN ATN1 ATP1B1 ATP5F1C ATP6V0C ATP6V0D1 ATP8A1 ATPAF1 ATR ATXN7L2 AVP AVPI1 AXIN1 AZI2 BAG5 BAHD1 BAIAP3 BARD1 BASP1 BCAS2 BCL3 BCL7B BCL9L BEND3 BICD1 BIRC2 BLCAP BMAL1 BMAL2 BMPR1A BMPR1B BNC2 BRD1 BRIP1 BSPRY BST1 BTBD7 BTBD8 BTG1 BTN2A2 BUB1B BZW1 C11orf21 C12orf57 C16orf86 C1orf162 C21orf58 C22orf15 C5orf34 CA1 CA11 CA2 CACNA1F CACNA1H CACNA2D2 CACNA2D3 CADM2 CAMK1 CAMSAP3 CAND2 CAPN12 CAPSL CARS1 CASP10 CASP7 CASP8 CASP9 CASS4 CAVIN4 CBFB CBX5 CCDC107 CCDC157 CCDC18 CCDC24 CCDC50 CCDC57 CCDC69 CCDC93 CCDC97 CCNH CCNY CCPG1 CCR7 CCR8 CCRL2 CCT8 CD160 CD1A CD1B CD1C CD1E CD244 CD36 CD3D CD4 CD44 CD55 CD63 CD99 CDADC1 CDC25C CDC27 CDC42EP3 CDC7 CDK11A CDK13 CDK14 CDK17 CDK18 CDK5RAP1 CDK5RAP3 CDK7 CDKN1B CDKN1C CDV3 CEBPB CEBPD CEBPZ CELF2 CEMIP2 CENPH CENPU CEP112 CEP128 CEP295 CEP57 CEP68 CEP97 CERK CFAP210 CFDP1 CH25H CHADL CHAF1A CHAF1B CHD3 CHD7 CHERP CHKA CHML CHMP1B CHN2 CHPF CHRNA3 CIB2 CIDEB CIITA CISH CITED2 CKAP4 CKB CKS2 CLEC12A CLEC2A CLEC7A CLECL1 CLIC5 CLIP3 CLMP CLN3 CLN8 CLNK CLPTM1 CLSTN1 CMIP CMTM6 CNBD2 CNIH3 CNRIP1 CNST CNTLN CNTRL COG6 COL18A1 COL1A1 COL6A2 COL9A2 COMMD5 CORO6 CORO7 COX19 CPA5 CPD CPEB4 CPVL CR2 CRCP CREBBP CREM CRTC1 CRTC2 CRY1 CRYZL1 CSF1 CSMD1 CSNK1D CSRNP1 CST7 CTC1 CTDSPL CTR9 CTSA CTSW CWC25 CWF19L2 CXCL16 CXCL2 CXCR3 CXCR4 CYB561D1 CYB5A CYB5B CYP2F1 CYP2U1 CYRIA CYSLTR2 CYTH3 DAB2 DBNDD2 DCAF5 DCAKD DCLRE1A DDB2 DDIT4 DDX27 DDX3X DENND10 DENND4B DEPP1 DERL1 DERL2 DERL3 DFFA DGCR2 DGKD DGKG DGKQ DHRS4L2 DIABLO DIP2A DLG4 DLG5 DLL1 DMGDH DNA2 DNM2 DNMBP DNTT DOK2 DONSON DPEP1 DPP4 DPY19L1 DPY19L3 DPY19L4 DPYD DSCAML1 DTL DUSP1 DUSP2 DUSP5 DUSP7 DUT DYNC2LI1 DYRK1B E2F1 E2F5 E2F7 EAF2 EDEM1 EFCAB7 EFHC2 EFHD2 EFNB1 EGR2 EHD1 EHD2 EHD4 EIF1 EIF2AK4 EIF4G2 EIF5 ELL ELL2 ELL3 ELMO2 ELOA EML3 EML4 ENKD1 ENO2 ENPP4 ENTPD4 EOLA1 EOLA2 EOMES EPAS1 EPC2 EPHA4 EPHB6 EPM2AIP1 EPS15L1 EPS8L2 ERBB4 ERG ESRRA ETV3 EVA1C EXO1 EXOG EXOSC9 F2RL1 FA2H FADS1 FAHD2A FAM107B FAM110A FAM111B FAM120C FAM135A FAM161A FAM167A FAM177A1 FAM43A FARSB FBLN7 FBXL5 FBXL7 FBXO25 FBXO36 FDFT1 FERMT2 FGF9 FGFRL1 FHDC1 FHIP1B FHIT FHL1 FHOD1 FIRRM FKBP5 FKTN FLT1 FLT3 FLT3LG FLYWCH1 FMNL1 FOSL2 FOXO1 FOXP1 FRAT1 FRAT2 FRMD4A FRMD4B FRMPD3 FRMPD4 FRY FTH1 FTL FTO FURIN FXYD2 FXYD6 FXYD7 FZD5 G3BP2 GABARAPL1 GAK GAL3ST2 GALC GALNT10 GALNT11 GALNT18 GALNT2 GALNT3 GARRE1 GAS2 GATA1 GATA2 GATD3 GCAT GCLC GCN1 GCNA GCNT1 GCSAM GDAP2 GDE1 GDI2 GEMIN2 GET4 GFI1 GGCT GJC1 GKAP1 GLMN GLO1 GLUL GLYATL2 GLYR1 GM2A GMPR GMPS GNA13 GNAI3 GNAL GNL2 GOT2 GPA33 GPANK1 GPAT3 GPC3 GPCPD1 GPLD1 GPR132 GPR17 GPR171 GPR3 GPR35 GPR65 GPR87 GRAMD1C GRAMD2B GRB10 GRK2 GRPEL1 GSN GSPT1 GSTCD GSTO1 GTF3C1 GTPBP1 GVQW3 GXYLT2 GYPB H1-0 H1-10 H2BC12 HADH HAUS1 HBD HBG1 HBM HBQ1 HCST HDAC11 HDAC9 HELLS HES4 HIVEP3 HLA-C HLA-DRB5 HLA-E HLA-F HMGCS1 HMGN3 HMGN5 HMHB1 HNRNPA3 HNRNPUL1 HOMER3 HRH2 HSDL2 HSPB1 HSPG2 IAH1 ICAM1 ID1 ID3 IDS IDUA IFT122 IFT25 IFT81 IGFBP7 IGHMBP2 IGSF10 IL10 IL12A IL18RAP IL19 IL1R1 IL21R IL26 IL4I1 IMP3 INPP5B INPPL1 IPO8 IQCB1 IQGAP2 IQGAP3 IQSEC2 IRAG2 IRAK1 IRAK2 IRS2 ISCA1 ISG20L2 ITGA1 ITGA9 ITGAE ITGB1 ITGB3BP ITGB7 ITPK1 ITPKB ITPR2 ITPRIP IVNS1ABP JAK1 JAKMIP3 JUN JUNB KALRN KANSL2 KAT2B KAT5 KATNAL1 KCNMA1 KCNT2 KCTD3 KCTD5 KDELR3 KDM4A KDM4B KDM6B KEL KHDC1 KIDINS220 KIF16B KIT KLF1 KLF10 KLF13 KLF16 KLF6 KLF9 KLHDC4 KLHL18 KLHL23 KLHL6 KLRB1 KLRG1 KLRK1 KMT5B KNTC1 KPNB1 KRIT1 KYAT1 KYNU LANCL1 LANCL3 LAPTM4A LARGE1 LARS2 LCT LDB1 LDLR LEPROTL1 LFNG LGALS9B LGMN LINGO2 LLGL2 LMBR1 LMBR1L LMNA LMO4 LNPEP LPAR6 LPCAT3 LRCH4 LRP6 LRRC23 LRRC28 LRRC38 LSG1 LSM14B LSR LTA4H LUC7L LUC7L3 LYSMD1 LZTFL1 MACC1 MAD2L2 MADD MAEA MAFF MAGIX MAMLD1 MAMSTR MAN2A2 MAP1S MAP2K1 MAP2K3 MAP2K5 MAP2K7 MAP3K4 MAP7D3 MAPK8IP1 MAPKAPK2 MARK2 MARVELD1 MAST1 MAST2 MATN2 MCEMP1 MCTP1 MDFI ME3 MED12L MED19 MEF2C MEF2D MELTF MEST METRNL MEX3B MFSD6 MICA MIDN MIF MIGA2 MILR1 MINDY2 MMS22L MNS1 MOB1B MOB2 MOB3A MOB4 MOCS1 MPHOSPH10 MPHOSPH9 MPZ MPZL3 MSANTD1 MSMO1 MT2A MTA3 MTCP1 MTF2 MTHFD1 MTMR14 MTMR3 MTRF1L MTRFR MXD4 MYH9 MYL11 MYL6B MYLK MYO1A MYO1D MYO1E MYO1F MYO7B MYO9B MZB1 N4BP3 NAMPT NAP1L1 NARS2 NCF1 NCOA1 NCS1 NDC80 NDEL1 NDST2 NEDD1 NEDD4 NEGR1 NEK6 NELL2 NEMP1 NEU3 NEU4 NEXMIF NFATC2 NFIL3 NFKB2 NFKBIA NFXL1 NGDN NIBAN1 NKAIN4 NKD1 NLRP3 NLRP6 NLRX1 NNMT NOMO2 NOP2 NOTCH3 NPIPB11 NPTN NPTXR NR1D2 NR1H2 NR4A1 NR4A2 NR4A3 NR5A1 NRBP1 NRCAM NREP NRG2 NRXN3 NSD2 NSUN2 NT5C2 NTAQ1 NTRK1 NUAK1 NUBP1 NUDT16 NUDT8 NUP43 NXN NYNRIN OCRL OLA1 OLIG1 OPA3 OPALIN OSBPL2 OSCAR OSTM1 OTOA OTUD5 OTULINL OXNAD1 P2RY14 P2RY8 PABPC4L PACSIN2 PAFAH2 PAICS PAM PANO1 PARD6G PATZ1 PAXIP1 PCBP3 PCNX2 PCNX3 PCOLCE PDCD11 PDCL PDE11A PDE4A PDE4D PDE8B PDE9A PDLIM2 PDP1 PDPK1 PDXDC1 PDZD11 PDZD8 PDZK1 PER1 PER2 PEX5 PFKM PGAM1 PGAP3 PGBDF PHF1 PHF21B PHF7 PHLDA2 PHTF1 PI4KB PIAS3 PIAS4 PIDD1 PIGK PIGZ PIH1D1 PIK3IP1 PIM2 PIM3 PIP4K2A PIP4K2C PIP5K1C PISD PITPNM2 PKD2 PKM PKN3 PLCXD2 PLD1 PLEKHA2 PLEKHA5 PLPP4 PLRG1 PLTP PLXNA4 PMAIP1 PNMT PNN PNO1 PNPLA6 PNRC1 POLA1 POLA2 POLE POLK POLQ POLR1A POLR1C POLR3B POLR3E POMGNT2 POR POU3F1 PPARD PPARG PPFIA1 PPFIBP1 PPIA PPIL2 PPP1R13B PPP1R1C PPP1R9B PPP2R3B PPP3CA PRC1 PRDM11 PRDM4 PREP PREX1 PRF1 PRKAG2 PRKAR2A PRKAR2B PRKCZ PRKX PRMT7 PROB1 PROCA1 PRPS2 PRR5 PRTFDC1 PRUNE2 PRX PRXL2C PSAP PSIP1 PSMA6 PSMB2 PSTK PTCRA PTGER2 PTGER3 PTGS1 PTK2 PTMS PTPN3 PTPRA PTPRD PWWP2B PXMP2 PXYLP1 PZP QPCTL QPRT QSER1 QTMAN R3HDM1 RAB22A RAB35 RAB8B RABEPK RABGEF1 RABL3 RAD18 RAG1 RAG2 RALGDS RAMAC RANBP3 RAP2C RAPH1 RARA RASAL3 RASL10A RASL11A RASSF5 RASSF6 RB1 RBIS RBM18 RBM23 RBM38 RBM39 RBM5 RBMS1 RCAN3 RCBTB2 RCE1 RECK REL RELA RESF1 REXO1 RFC1 RFC2 RFWD3 RGPD1 RGPD3 RGS10 RHBDD2 RHCE RHD RHOA RHPN1 RIC3 RIN3 RIOK1 RIPOR3 RIT1 RNASEH2C RNF115 RNF121 RNF125 RNF130 RNF139 RNF166 RNF2 RNF212 RNF216 RNF40 RNF44 RNFT1 RNFT2 RPH3AL RPP30 RPS6KA5 RRN3 RTKN RTL10 RTN2 RUFY3 RYR3 SACK1F SANBR SAP25 SAR1A SASS6 SBNO1 SCAI SCARF1 SCMH1 SCML4 SCN2A SCX SEC14L1 SEC14L2 SELENOK SEMA4C SEMA6D SEMA7A SERHL2 SERINC1 SERINC5 SERPING1 SESN2 SETD1B SFRP4 SFXN2 SGCB SGK1 SGK3 SH2B3 SH3GL1 SH3RF1 SHD SHF SHISAL1 SHQ1 SIGLEC6 SIK1 SIPA1 SIRT1 SIRT2 SIRT3 SIRT7 SKI SKIL SLA SLC10A3 SLC16A3 SLC16A5 SLC16A6 SLC1A5 SLC22A16 SLC23A1 SLC24A3 SLC25A1 SLC25A15 SLC25A33 SLC26A11 SLC29A3 SLC2A1 SLC30A1 SLC35A2 SLC35D4 SLC35E1 SLC36A1 SLC38A1 SLC39A1 SLC43A1 SLC43A2 SLC4A1 SLC4A10 SLC4A8 SLC66A2 SLC6A6 SLC6A8 SLC7A5 SLFN11 SLIT1 SMAD7 SMIM1 SMIM41 SMOX SMPD1 SMPD3 SNAI3 SNRPA SNRPD2 SNRPF SNTB1 SNTG2 SNX18 SNX30 SNX31 SNX9 SORBS1 SPACA9 SPAG4 SPATA1 SPATS2 SPICE1 SPMIP7 SPOCK2 SPON1 SPRING1 SPRY1 SPSB4 SPTB SPTY2D1 SQSTM1 SRCAP SREBF2 SRGN SRSF6 SSH1 SSH2 ST3GAL1 ST3GAL2 ST3GAL5 ST7 ST8SIA1 STAG3 STAM STAP2 STAR STARD4 STARD9 STAT3 STAT4 STK10 STK3 STK4 STRIP1 STX12 STX4 STXBP5 SULT1B1 SUN2 SUPT5H SV2C SVIP SWT1 SYAP1 SYCE1L SYS1 SYT1 SYVN1 TADA2B TAF13 TAF15 TAF3 TAFA2 TARS3 TASP1 TBC1D1 TBC1D19 TBC1D20 TBC1D2B TBC1D9 TBC1D9B TBCA TBCD TBCE TBKBP1 TBL1X TBX21 TC2N TCAF2 TCEA2 TCF12 TCFL5 TCP11L2 TERT TESK1 TET3 TFDP2 TFIP11 TG TGFA TGFB1 TGFBR3 THBS1 THUMPD1 TIE1 TIMM17A TIMM22 TK1 TK2 TLCD3B TLE1 TLR6 TM6SF1 TMC6 TMC8 TMEM127 TMEM175 TMEM184B TMEM184C TMEM236 TMEM259 TMEM63B TMEM9B TMOD2 TMPPE TNFAIP2 TNFAIP3 TNFRSF25 TNFSF12 TNFSF14 TOGARAM2 TOLLIP TOM1 TOP1MT TOR1B TOX2 TP53BP2 TP53I3 TP53INP2 TPGS2 TPMT TPSB2 TRABD2A TRH TRIB2 TRIM16 TRIM39 TRIM6 TRIM9 TRMO TSEN54 TSHR TSHZ2 TSPAN14 TSPAN32 TSPYL2 TTBK2 TTC32 TTF2 TTPAL TUB TUBA4A TUBA8 TUBB4A TUBE1 TXLNA TXLNG TXNIP TYMP UBE2D1 UBE2O UBTD1 UCK2 UNC13D UPP1 USP36 UTS2 UVSSA VASP VAV3 VEGFA VGF VLDLR VPREB1 VPS11 VPS37C VPS53 VSIR VTA1 VWA5A WASF1 WDFY1 WDR31 WDR45B WDR54 WDR76 WDR82 WDR89 WHRN WIPF2 WIPI1 WWC2 XCL1 XCL2 XG XK XKR6 XKR8 XPR1 XRCC2 YPEL5 YRDC YTHDF1 ZBED4 ZBP1 ZBTB1 ZBTB16 ZBTB7C ZBTB9 ZC3H12A ZC3H7A ZC4H2 ZCCHC3 ZCCHC8 ZDHHC3 ZDHHC5 ZDHHC7 ZFAND2A ZFAND5 ZFAT ZFP36 ZFP36L2 ZFPM1 ZFYVE28 ZGRF1 ZHX2 ZNF101 ZNF107 ZNF253 ZNF280D ZNF296 ZNF324 ZNF331 ZNF346 ZNF37A ZNF394 ZNF429 ZNF439 ZNF514 ZNF516 ZNF562 ZNF57 ZNF599 ZNF628 ZNF644 ZNF664 ZNF665 ZNF680 ZNF69 ZNF700 ZNF703 ZNF726 ZNF730 ZNF736 ZNF738 ZNF778 ZNF83 ZNF853

Column: 41467_2025_65049_MOESM5_ESM.xlsx-SD8_-_Module_gene_annotation-Supplementary_Data_8_Functional_annotation_of_genes_in_gene_module
Genes (26): CCPG1 CDKN1C EPHA4 FAM110A FRY FURIN GATA1 ITGA9 ITGB7 KIT KLRB1 MYO1F NNMT NR4A3 NTRK1 PLXNA4 PTGER2 SEMA7A SLC24A3 ST8SIA1 STAR TNFRSF25 TRH TSPAN32 TUBB4A ZBTB16

Column: 41467_2025_65049_MOESM5_ESM.xlsx-SD8_-_Module_gene_annotation-Unnamed_2
Genes (7): EPHA4 KIT KLRB1 NTRK1 STAR TNFRSF25 ZBTB16

Column: 41467_2025_65049_MOESM5_ESM.xlsx-SD10_-_Bulk_RNA_COG_AALL0434-Unnamed_11
Genes (10): BCL11B KMT2A MLLT10 NKX2-1 NKX2-5 NUP214 NUP98 SPI1 TLX1 TLX3

Column: 41467_2025_65049_MOESM5_ESM.xlsx-SD15_-_Surface_gene_annotation-Unnamed_1
Genes (20): ADGRA3 ADGRG1 CD109 CD200 CNR2 EPHB6 ERBB4 FGFR1 FLT3 FZD6 IL17RE IL9R KIT NECTIN1 NTRK1 PROM1 PTPRD TSHR UMODL1 VIPR2

Column: 41467_2025_65049_MOESM5_ESM.xlsx-SD15_-_Surface_gene_annotation-Unnamed_3
Genes (7): FGFR1 FLT3 IL9R KIT NECTIN1 NTRK1 PROM1

Column: 41467_2025_65049_MOESM5_ESM.xlsx-SD16_-_Flow_antibodies-Supplementary_Data_16_Flow_cytometry_antibodies
Genes (11): ANPEP CD2 CD33 CD34 CD4 CD5 CD7 CD8A FUT4 KIT PTPRC
